Paper: PMC4942583
Source: Rummagene, which extracts columns of genes from supplementary tables. Genes are given as human symbols even where the study used another organism, and not in the table's order.

Column: ncomms12159-s3.xlsx-Supplemental_file_1_recurrAmps-Unnamed_5
Caption: Supplementary Data 2Recurrent Amplifications, Breast Cancer (BRCA), SNP6 profiles, RUBIC and GISTIC2
Genes (25): AKT1, BCL2, CCND1, CCNE1, CDK4, EGFR, ESR1, ETV6, FGFR1, FGFR2, FGFR4, GATA3, IGF1R, KRAS, MDM4, MYB, MYC, PIK3CA, RSF1, TERT, TRPS1, YEATS4, ZNF217, ZNF652, ZNF703

Column: ncomms12159-s5.xlsx-Supplemental_file_5_recurrAmps-Unnamed_5
Caption: Supplementary Data 4Recurrent Amplifications, Glioblastoma Multiforme (GBM), SNP6 profiles, RUBIC and GISTIC2
Genes (8): AKT1, CCNE1, CDK4, EGFR, MDM2, MDM4, MYC, TERT

Column: ncomms12159-s2.xlsx-cancer_gene_census_used-Supplementary_Data_1_Cancer_Gene_Census
Caption: Supplementary Data 1Cancer Gene Census
Genes (458): ABI1, ABL1, ABL2, ACKR3, ACSL3, AFDN, AKAP9, AKT1, AKT2, ALDH2, ALK, AMER1, APC, ARHGEF12, ARID1A, ARID2, ARNT, ASPSCR1, ASXL1, ATF1, ATIC, ATM, ATP1A1, ATP2B3, ATRX, AXIN1, BAP1, BCL10, BCL11A, BCL11B, BCL2, BCL3, BCL6, BCL7A, BCL9, BCOR, BCR, BIRC3, BLM, BMPR1A, BRAF, BRCA1, BRCA2, BRD3, BRD4, BRIP1, BTG1, BUB1B, CACNA1D, CALR, CAMTA1, CANT1, CARD11, CARS1, CASP8, CBFA2T3, CBFB, CBL, CBLB, CBLC, CCDC6, CCNB1IP1, CCND1, CCND2, CCND3, CCNE1, CD274, CD74, CD79A, CD79B, CDC73, CDH1, CDH11, CDK12, CDK4, CDK6, CDKN2A, CDKN2C, CDX2, CEBPA, CEP43, CHCHD7, CHEK2, CHIC2, CHN1, CIC, CIITA, CLTC, CLTCL1, CNOT3, COL1A1, COX6C, CREB1, CREB3L1, CREB3L2, CREBBP, CRTC3, CSF3R, CTNNB1, CYLD, DAXX, DDB2, DDIT3, DDX10, DDX5, DDX6, DEK, DICER1, DNM2, DNMT3A, DUX4, EBF1, ECT2L, EGFR, EIF4A2, ELF4, ELK4, ELL, ELN, EML4, EP300, EPS15, ERBB2, ERCC2, ERCC3, ERCC4, ERCC5, ERG, ETV1, ETV4, ETV5, ETV6, EWSR1, EXT1, EXT2, EZH2, EZR, FANCA, FANCC, FANCD2, FANCE, FANCF, FANCG, FAS, FBXO11, FBXW7, FCGR2B, FEV, FGFR1, FGFR2, FGFR3, FH, FHIT, FIP1L1, FLI1, FLT3, FNBP1, FOXA1, FOXL2, FOXP1, FSTL3, FUBP1, FUS, GAS7, GATA1, GATA2, GATA3, GMPS, GNA11, GNAQ, GNAS, GOLGA5, GOPC, GPC3, GPHN, H3-3A, H3-3B, H3C2, H4C9, HERPUD1, HEY1, HIP1, HLF, HMGA1, HMGA2, HNRNPA2B1, HOOK3, HOXA11, HOXA13, HOXA9, HOXC11, HOXC13, HOXD11, HOXD13, HRAS, IDH1, IDH2, IGK, IKZF1, IL2, IL21R, IL6ST, IL7R, IRF4, ITK, JAK1, JAK2, JAK3, JAZF1, JUN, KAT6A, KCNJ5, KDM5A, KDM5C, KDM6A, KDR, KIAA1549, KIF5B, KIT, KLF4, KLK2, KMT2A, KMT2C, KMT2D, KRAS, KTN1, LASP1, LCK, LCP1, LHFPL6, LIFR, LMO1, LMO2, LPP, LRIG3, LYL1, MAF, MAFB, MALT1, MAML2, MAP2K1, MAP2K2, MAP2K4, MAX, MDM2, MDM4, MED12, MEN1, MET, MITF, MLF1, MLH1, MLLT1, MLLT10, MLLT11, MLLT3, MLLT6, MN1, MPL, MRTFA, MSH2, MSH6, MSI2, MSN, MTCP1, MUC1, MUTYH, MYB, MYC, MYCN, MYD88, MYH11, MYH9, NACA, NCOA1, NCOA2, NCOA4, NDRG1, NF1, NF2, NFE2L2, NFIB, NFKB2, NIN, NKX2-1, NONO, NOTCH1, NOTCH2, NPM1, NR4A3, NRAS, NSD1, NSD2, NSD3, NT5C2, NTRK1, NTRK3, NUMA1, NUP214, NUP98, NUTM1, NUTM2A, NUTM2B, OLIG2, OMD, PAFAH1B2, PALB2, PAX3, PAX5, PAX7, PAX8, PBRM1, PBX1, PCM1, PCSK7, PDE4DIP, PDGFB, PDGFRA, PDGFRB, PER1, PHF6, PHOX2B, PICALM, PIK3CA, PIK3R1, PIM1, PLAG1, PML, PMS1, PMS2, POT1, POU2AF1, POU5F1, PPARG, PPP2R1A, PRCC, PRDM1, PRDM16, PRF1, PRKAR1A, PSIP1, PTEN, PTPN11, PTPRC, RAC1, RAD21, RAF1, RALGDS, RANBP17, RAP1GDS1, RARA, RB1, RBM15, RECQL4, REL, RET, RMI2, RNF43, ROS1, RPL10, RPL22, RPL5, RPN1, RUNX1, SBDS, SDC4, SDHB, SDHC, SDHD, SET, SETBP1, SETD2, SF3B1, SFPQ, SH2B3, SH3GL1, SLC34A2, SLC45A3, SMARCA4, SMARCB1, SMARCE1, SMO, SOCS1, SOX2, SRGAP3, SRSF2, SS18, SS18L1, SSX1, SSX2, SSX4, STAG2, STAT3, STAT5B, STK11, SUFU, SUZ12, SYK, TAF15, TAL1, TAL2, TBL1XR1, TCEA1, TCF12, TCF3, TCF7L2, TCL1A, TENT5C, TERT, TET2, TFE3, TFEB, TFG, TFPT, TFRC, THRAP3, TLX1, TLX3, TMPRSS2, TNFAIP3, TNFRSF14, TNFRSF17, TOP1, TP53, TPM3, TPM4, TPR, TRAF7, TRD, TRIM24, TRIM27, TRIM33, TRIP11, TRRAP, TSC1, TSC2, TSHR, TTL, U2AF1, UBR5, USP6, VHL, VTI1A, WAS, WDCP, WIF1, WRN, WT1, WWTR1, XPA, XPC, XPO1, YWHAE, ZBTB16, ZNF331, ZNF384, ZNF521, ZRSR2

Column: ncomms12159-s2.xlsx-cancer_gene_census_used-Unnamed_13
Caption: Supplementary Data 1Cancer Gene Census
Genes (75): ALK, BCL11B, BCL6, BIRC3, BRAF, CAMTA1, CBFB, CCND1, CIC, CIITA, COL1A1, DUX4, ERG, ETV1, ETV4, ETV6, EWSR1, FGFR1, FIP1L1, FOXO1, FUS, HMGA2, HOXA9, IGL, IL2, JAZF1, KMT2A, MALT1, MAML2, MECOM, MLLT10, MRTFA, MYC, MYH11, NCOA2, NFIB, NPM1, NTRK1, NUP214, NUP98, NUTM1, PAX3, PAX5, PAX8, PDGFRA, PDGFRB, PLAG1, PPARG, RAF1, RARA, RBM15, RET, ROS1, RUNX1, SLC45A3, SRGAP3, SS18, SSX1, SUZ12, SYK, TAF15, TCF3, TCF7L2, TEC, TFE3, TFEB, TLX3, TNFRSF17, TRA, TRB, TRD, USP6, VTI1A, WWTR1, YWHAE

Column: ncomms12159-s4.xlsx-Supplemental_file_6_recurrDels-Unnamed_5
Caption: Supplementary Data 3Recurrent Deletions, Breast Cancer (BRCA), SNP6 profiles, RUBIC and GISTIC2
Genes (5): BRCA1, CDKN2A, MAP2K4, PTEN, RB1

Column: ncomms12159-s11.xlsx-Supplemental_file_3_recurrAmps-Unnamed_5
Caption: Supplementary Data 10Recurrent Amplifications, Breast Cancer (BRCA), low coverage Whole Genome Sequencing (lcWGS), RUBIC and GISTIC2
Genes (13): CCND1, FGFR2, GATA3, IGF1R, KRAS, MDM4, MYC, PIK3CA, PTK6, SHC1, TRPS1, ZNF217, ZNF652
